Paper: PMC9708595 (part 16 of 25)
Source: Rummagene, which extracts columns of genes from supplementary tables. Genes are given as human symbols even where the study used another organism, and not in the table's order.

Column: 41380_2022_1621_MOESM2_ESM.xlsx-S1-gene_sets-Oligodendrocytes
Caption: All **1**  Supplementary tables
Genes (1591): PCBP4, RTKN2, CA14, FRMD5, COL11A2, DRAM2, CSAD, CCT6B, SHROOM3, H2AJ, PLA2G3, KLHL4, TPD52, ERBB3, MATN4, PLAUR, HIKESHI, POLG2, FBXO8, USP16, NDUFAF8, PAK5, ETV1, RNF122, BFSP1, TRAPPC10, GNG11, GNG12, ZBTB7B, KCNA6, IARS1, SHCBP1L, TFDP2, CARHSP1, PRKD3, MYO1E, FBXL8, TMPRSS11D, KDSR, TMC6, TKT, DMRTA1, RPS6KA5, JOSD2, SOCS6, PARL, LCP1, PDE4B, FAR1, FPGT, DBI, ANKRD28, FAABTP, ARHGEF10, SH3D19, RASSF10, SH3TC2, PRUNE1, SLC9A9, PPP1R16B, TRAF6, ITGB3, RHOB, SLC22A23, BTBD8, PYCR2, LRRC8B, SELENOP, KYAT3, ECH1, PRICKLE1, MAGT1, HEBP1, TUBD1, NMRAL1, ERF, SELENOM, RAB33A, CYB5A, KCTD3, TBCCD1, PAQR6, FNTB, KLHL27, SLC38A2, COL27A1, DUSP15, ATRN, SERINC5, SMCO3, LEFTY1, IL1RAP, PRKDC, JPH1, REEP5, TPMT, ADAMTS20, CHADL, IGSF8, OMG, PTPDC1, ARHGEF1, TMEM205, SNX30, DNAJB12, FAM234A, C19orf25, HCCS, NACC2, MICALL1, KCNRG, PELI1, KCTD11, C11orf65, NBAS, LRP10, AFAP1L1, MTMR2, SULF2, CACNG7, RAB44, DIP2A, ABCA6, SPSB1, MROH2B, CERS2, ZFYVE1, HMOX2, ST6GALNAC3, MAL, ADD1, KLF13, ESRP1, ZBTB1, TOB1, ARHGEF2, FGF22, METRN, FZD8, LY6G6F, NCAM2, BTD, DIABLO, DLG1, SAMD4B, WFIKKN1, MYH14, ARPC1A, ROCK1, BTC, MCM9, BMP2, TRIM36, PTGDS, ENPP2, MAP7D1, RALGPS1, RNASEH2B, NDRG1, CCDC62, PSTPIP2, SETDB2, PIGY, LRRN1, UNC50, CTSA, GGT1, SLC25A45, FKBP9, SEPTIN8, GPR137B, SLC25A38, SEPTIN1, SNAPIN, CA2, NECTIN1, PLEKHH1, PMEL, ATG4A, RCBTB1, C1orf116, HADHA, COL9A3, TM7SF3, SH3KBP1, CASQ1, MTA3, PRKCQ, AAMP, CELA1, SPOUT1, SRPK3, TLE6, SLC68A1, IDI1, LPAR1, CLIC4, WDR20, FGFRL1, ABLIM2, SFT2D2, TSPAN9, ZNF524, HR, SORT1, RTN4, FGFR2, TMEM123, TMEM120B, TRIM59, GPR155, NPAT, MAP6D1, TLL2, CTNNA3, DSTYK, ERP27, ZNF280C, SLC66A3, DGKA, RDH11, RAB4A, LAMA2, GAREM1, CYB5R2, SPTLC2, NAPEPLD, SAMD8, ITGAX, SLC25A13, ASPA, OR1I1, PRRG1, TGFA, SEZ6L2, MICAL3, TMEM9B, SCCPDH, IL33, GK5, C11orf96, ATP11A, MACROD1, APOOL, OSTF1, DAAM1, P2RX4, RRAS2, CNP, H4C8, KIF13B, TMEM59, ANO4, UBXN8, YIF1A, SYT11, GDPD3, MBNL2, GALNT6, ITIH3, IFFO1, NKD1, ARHGEF37, SEMA4D, BACE1, ABCD4, KIF13A, TMEFF2, SRCIN1, RAB29, SYNM, SEC11C, R3HCC1L, CLN8, FERMT2, TMEM63A, LIMS2, WRAP53, SLC25A27, TBC1D22B, HOXB9, RHOC, CTNNA1, ANKRD40, PTN, GJB1, TSACC, RASAL1, PLEKHA1, ATP1B3, SNX29, SLC16A3, GPT, ARHGAP23, TRNT1, DHX37, TMEM14C, BCL2L12, FAM53B, ITGB3BP, WDSUB1, GAS7, RASL12, FAT1, ATPSCKMT, TTLL5, SEPTIN10, CDC42EP2, RINL, ANKRD44, S100B, ABCB10, SIRT2, CCNYL1, FUBP3, INTS7, GSTM3, RAP2A, IPO13, ABHD3, ABCD3, FOXJ1, CSTB, CASR, HIPK2, ALOX5, TNS3, KCTD21, PHLDA3, C8orf58, CDH10, URM1, ZYX, ABHD17B, IRAK4, MIA2, RUVBL2, HHIP, OTUD6A, CAPN12, LDB3, KMT5C, CLN3, SYMPK, LRP4, EFCAB14, DAPK3, ARAP1, ANKRD23, OLIG2, ANLN, NCOA3, CIB1, MFSD8, GNB4, RBL2, TUBB4A, TRAF2, PABIR2, MINK1, BRDT, CTSK, PIM3, EFCAB3, PLLP, HDAC5, HES3, KCNK13, ENPP6, SI, PDE6D, ZDHHC14, GPR37, KCTD13, TTYH1, NFATC3, PMP22, NHLRC2, CD81, PLP1, CRYBG3, EXOSC5, GAB1, TULP4, LBR, MTM1, ZDHHC9, KIF1B, ACSL1, NPSR1, SLC2A1, RNF141, CPOX, EMC7, AHRR, SLC12A9, GARRE1, KDM4D, MOSPD2, BMP1, OSBPL7, SLC39A1, DNAJC24, MVD, CD82, SOX8, SLCO3A1, PCYT2, PLEKHN1, CNTN2, MTF1, KCNA10, ACSS2, PRKCZ, ADO, EPB41L2, FRMD4A, DPY19L4, TSC22D4, TECPR2, HACL2, HOXD8, TJP2, TAPT1, NTHL1, PTGR2, PLPP2, HSD17B10, SEPTIN4, CYTH1, TMOD1, HCN2, NEO1, SPMAP1, MIGA2, ASAP3, SLC25A10, APH1A, CERCAM, SEC14L5, TBC1D5, GJC2, BICC1, BEX3, STAT3, OPN4, ARHGEF19, RFXANK, FAM228B, TCIRG1, HEG1, HOXA4, RAB33B, BRICD5, ZFYVE26, INTS6L, APBA3, JAM3, NFE2L3, SGSH, RTKN, PACS2, SHISA8, FTH1, FNBP1, ERMN, PADI2, ST3GAL4, STXBP6, SEMA3D, USP25, RNPEPL1, CCDC89, NUDT6, ACAA1, FANCF, ZNF281, DNAJB2, CDR2L, PI4K2B, TARS3, PIGM, TRAPPC6A, WDFY2, ANKH, ITGB7, LRRC1, CTNNAL1, MCAM, NINJ1, ZNF595, TMTC2, OLFML1, SLC34A3, DDRGK1, SLC35B2, UST, ABCB8, RNLS, CYP4F3, MAZ, MYL11, PKD2L1, ACSL3, HSPA2, PROB1, PRR30, GATM, SPNS2, S100A16, CCP110, BMP4, ILK, TOB2, GSN, ELOVL5, PCYT1A, EMC3, NPB, GSTK1, BMF, LZTS2, MSMO1, LUZP2, TMLHE, ADAMTS4, CNKSR3, MIF4GD, SELENON, CYP2J2, STX2, CILK1, SLC6A8, G2E3, TBC1D14, TJP1, NIPA1, BPNT1, DNAH10, IFT43, POFUT3, PAQR8, GPN2, UBL7, CARMIL1, SP7, ABHD4, SACK1D, UBE2D1, PACSIN3, PHGDH, TMBIM4, VLDLR, UNC5B, H4C12, DNAI2, VANGL1, SELENOI, PCGF1, ECI1, EDIL3, LAMP2, BTBD16, MARCHF8, SGCB, NKAIN2, DGAT2, FRYL, ZFPM1, PEDS1, AGA, TPST1, PAQR4, DUSP10, WIPI1, GAB3, TMEM151A, EPB41L3, TM7SF2, PHLDB1, ARSK, WNK1, CST8, PKNOX1, FAM13C, SH3GL3, MVP, ACOT2, LAD1, RNF130, KAZN, ANAPC11, COASY, CAT, CSN3, PROM1, THBS3, PIGN, FDXACB1, LIMD1, TMEM125, ELOVL6, ARHGDIA, STARD3, ATP6V0A2, CTDSP2, ST6GAL1, SCAMP2, TMEM117, RNF43, IL23A, AGO3, SLC10A7, AIF1L, ELF1, SLC35F6, AP2A1, CYP3A7, TOMM6, SYTL2, NCMAP, ATG4C, ANXA5, AGMO, GPRC5B, SCP2, FADD, SELENOW, ASPDH, GAMT, PSAT1, KCNK5, APLP1, CCDC27, NATD1, CLGN, DENND5A, CD63, ERCC6L2, SLC4A2, MACIR, DERL2, SLC48A1, TMEM243, ATP8B1, SYS1, STX6, ADGRG3, FIGN, TPPP, CYP27A1, TP53BP2, SMIM15, STRN, CPT2, C2orf69, TMEM134, POLR3E, ADI1, ADH5, GLOD4, GP2, NAB1, TBCD, H3C3, LGMN, GRB14, KAT2B, HACD2, SGCE, TNFAIP6, GRK3, CDK19, RNF7, CYP51A1, HSF5, MSRB1, HPS5, POP4, PCDH9, SS18, APBB2, PLOD3, HMGCL, RASA3, SLC6A9, TMEM168, RICTOR, DIP2B, ZNF169, ARRDC3, SNX9, CDC42SE1, SIK3, IL18, H2BC15, TSPAN15, FBXO7, GIPC1, USP30, SHROOM2, PRDX1, WIPF1, HACL1, IFT25, BET1, NFKB2, CLDN11, GSTM2, BIRC2, SLC33A2, MYO9B, RALGDS, PHC2, DCT, EGR2, NSDHL, ELK4, BKGD, WLS, MOG, SLAIN1, NEU4, DDIT4, PCSK6, SLC15A4, SYDE2, OGG1, TMEM39A, PDK2, FEZ1, BCAP31, MID1IP1, SYF2, PLEKHG1, ADIPOR1, CD9, GLMP, SIL1, EAF2, FA2H, PROX1, DBT, SGK2, TRADD, ME1, SQLE, SFT2D1, GKAP1, C21orf91, AP3M1, QDPR, TPPP3, ERRFI1, CEP97, DERA, DOCK1, BCAS1, PLS1, NUDT4, ARC, SEPTIN7, FOXN2, ZNF395, TFPT, SSH3, NDE1, KIAA0319L, LIPE, DUSP16, SH3GLB1, SKAP2, PIK3C2B, PARD3, PLXNB3, DACT3, TWF1, KANK1, GPM6B, HEPACAM, KCNA1, FAH, NAXD, ZNF365, DAAM2, RMDN2, PIP4K2A, PNPLA2, TXNDC12, ZNF488, MGLL, DHCR24, RRAS, MMGT1, TMEM229A, GIPR, CADM4, PHACTR4, ERBIN, PECR, TMEM98, DOCK9, GSS, ELOVL7, CARMIL3, C4orf46, CTPS1, RHOA, DEPDC7, S100A1, KIF6, METAP1D, MTUS1, MTCL2, BCAR1, ITGB4, ANKUB1, SLC26A11, CD59, GNA12, LAMP1, RHBDD1, INPPL1, KMT5A, HAUS2, TMEM144, STEAP1, HACD1, CFL1, AAMDC, INSIG1, CHST3, H2BC13, MDM2, CLMN, GJC3, SMURF1, WASF2, TMEFF1, CCDC169-SOHLH2, TNFRSF13C, GRK2, TEX261, FAM107B, SGMS2, ERMP1, SLC12A4, TSSC4, SLK, MOGAT1, DOCK10, HSD17B7, USP54, CA13, LDLR, HSD17B12, SMTNL2, RNF144A, PSPH, PPARD, ATL3, SLC12A2, SNAP23, IL17RB, PYM1, RBPJL, MAPK3, NPC2, SLC25A35, TMEM40, CHD1L, SERTAD3, AGPAT3, P3H4, RPS6KA1, ACAP2, FGF1, ABL1, PHC1, LPCAT3, DOCK5, SOX10, RALY, ADIPOR2, SEMA6D, EFNA1, MAP4K5, BACE2, NKX6-2, CHDH, KNDC1, ANKIB1, SLC31A2, PLK3, TMCC2, MPP2, PRIMA1, LMF2, DHCR7, EFHD1, GAREM2, S100A6, VWA5A, ALDH9A1, ZEB2, LDAH, SNX15, H1-0, MAST3, RELA, LDAF1, ABCA2, ZCWPW1, PAPSS1, GBA1, FDPS, BHMT2, UGT8, LRIG3, IGSF11, HINT3, SRD5A3, HADH, PEA15, TST, EMILIN2, PDGFC, FMNL2, HLA-DQB1, PIGC, ZNF536, MYH6, TF, TMBIM1, POC1A, TIRAP, MARS2, LMBRD1, NF1, FAN1, TSPAN14, CPD, CPM, SELENOH, WNT3, DHRS4, RAPGEF3, TMEM179B, TEPSIN, CYP20A1, TLCD3A, PCOLCE2, PTK2, PLD1, PHLDA1, PIK3C2A, CDK18, PRR18, BPGM, MYO6, TMEM97, ZDHHC12, NRAS, TFEB, GIMAP7, IL17RA, NHERF2, H2BC12, FRMD8, CLRN1, PLA2G4A, TMPRSS5, TMED5, PEX2, HSD17B4, SIAH2, KMT5B, H1-2, ADAMTSL1, RIBC1, GRHPR, GPR108, FGD3, APLN, H4C16, TTLL7, SLC29A3, SEMA6A, CMTM5, LEPROT, PTGR3, BARX2, RAB10, FBN2, XRCC6, FRMD4B, PHLPP1, LIPA, FHL3, B3GNT9, TXNDC16, CATSPER2, MKS1, ARL2, SLC71A2, OSBPL1A, FECH, INSC, TLN1, RUBCN, SLC22A5, PRIM2, TOM1, SELENOO, ATP8A1, HOXD1, CDKN2C, MXD1, C1orf198, ELL2, RASGEF1B, S100A13, CREB3L2, MAP7, P4HB, AP5Z1, GALNT12, SNX18, RRP36, ST18, ADPRHL1, NUDT1, SPEF2, GYG1, LAP3, RHOBTB3, CDYL, OR4A16, ITPK1, ITCH, CWC15, SNX33, PTER, TJAP1, H4C9, UBE2G1, SLC25A15, RAB31, SBDS, RMND1, ECHDC1, REEP3, PARP4, EBP, HSD17B11, PDCD6IP, SSR3, GAL3ST1, CSRNP1, MTBP, LRRC28, ZNF276, ALDH3B1, KRT28, C1orf210, STK39, MBOAT1, GLUL, OLIG1, CARNS1, TTC12, NCOR2, AGPS, RNF135, LITAF, VPS37A, PDK4, GALC, H4C4, SLC44A1, FAM89A, GOLGA7, DCLRE1B, ANKS1B, RIMS2, SCRG1, ADSS1, EDEM2, ITPR2, ANGPT4, LGI3, PRR5L, NAGPA, CAPN5, PHYHIPL, SPTLC1, ST7L, HOMER3, CCL22, PLIN3, SORBS3, SLC45A3, ZFP14, TSLIG3A, EPN2, ACO1, PXMP4, EPHB1, KNL1, PLEKHG3, NKX2-8, TBC1D10B, RFTN1, PIK3R3, PMP2, NT5E, MAP4K4, GGCT, GALNT4, ASRGL1, COMMD10, FYN, PHOSPHO1, SVIP, PLAT, ACY3, CDH19, LMTK1, WSCD1, KDM6A, SLC16A1, CTDSP1, CORO2B, PPOX, STMN4, MTMR10, TMEM260, PIGQ, TALDO1, PRPS2, ENPP3, PEX5L, AGPAT4, COL20A1, TMEM268, STAT1, EIF2AK3, PKD2L2, TRIM68, UBL3, RFTN2, BMP2K, GLTP, PRXL2C, DESI1, TMA16, SYPL1, RAB7A, LHFPL2, LRAT, MPV17L2, PIAS4, ZHX2, TMEM33, CTR9, SEMA5A, ETV6, STARD13, KRCC1, SCRIB, ATOSA, PLEKHB1, SLC13A3, SLC71A1, ZNF579, XRCC3, CFL2, MVK, ARHGEF28, TRIM13, ASL, SELENOS, SLC20A2, PIGA, PON2, RASGRP3, ENTPD5, LLGL1, TSC22D3, HMGCR, CLDN14, SPATA13, MCEE, SCD, ALDH3A2, PPP2R5A, PDLIM2, GRAMD2B, PPP1R15B, SREBF1, CTSO, MAPK8IP1, NUDT13, FADS6, GINS4, ADAM9, CDC42EP1, PLCL1, MAD1L1, TCP11L2, EXOC6B, ITGAV, KCNJ10, OPALIN, NXF3, SCAMP4, FBXL5, LPAR6, MBP, PMVK, HEATR5A, SNX5, MON2, INF2, TMCC3, DENND11, HEATR3, SALL1, EFNB3, PUS7, RIDA, CDK5RAP2, ACADL, PDE8A, NINJ2, TYRO3, B3GALT5, NUDT7, STX4, H3C8, ARAP2, ADAM17, VKORC1, DPY19L1, FOXO4, HID1, KCTD4, MIGA1, APOD, DIXDC1, TMEM41B, NECAP2, NKX2-2, KIAA0930, TAF13, MPST, NFE2L2, PNO1, TTYH2, EDEM1, COL6A2, NR1H2, TBC1D15, HAUS5, ARL13B, BAZ2B, PPP1R14A, SELENOK, FZD5, RHPN2, WDR91, ASPSCR1, NXT2, CMC4, JAKMIP3, NAT1, ACY1, STIMATE-MUSTN1, MAG, HS3ST1, SPATA2, LIMA1, CDC37L1, STXBP3, SC5D, CORO1B, TMEM163, GPR62, RGS3, LMF1, BLZF1, ORMDL2, DQX1, MMD2, ABTB2, BFSP2, TOR1AIP2, SHROOM1, ZCCHC24, REXO2, GPD1, NCKAP5, PLAAT3, GCA, PGCKA1, PLOD1, PLEKHA2, YBX3, PALS1, VAMP3, PICALM, LAPTM4B, DMPK, SMIM3, SBF1, SASS6, KLK6, GABRR2, PPFIBP2, TPP1, COL9A1, ZDHHC20, CLMB, USP31, LSS, RFFL, PPP2R3A, RHOU, PAK2, SGK1, TMBIM6, DAZAP2, PEX11G, MPZL1, SREBF2, DBNDD2, UTP14C, RAB7B, SERPIND1, LCORL, EML1, FNTA, CSF1, KCNJ2, ITGAD, AACS, TMEM278, EML2, SMOX, ILDR1, BRMS1, NXPE4, LPCAT2, SECISBP2L, WFIKKN2, CCS, ADAM19, CATSPER4, TSPAN2, LDLRAP1, NUDT8, SCARB2, CLN5, XAF1, RNF225, RASSF2, RNASEH1, ARRDC2, RASSF8, MPC1, DUSP7, HOXB8, PARVB, ALDH6A1, CHN2, HMGCS1, TMT1A, GCAT, OMP, SGPP1, CDH20, FBXO32, TMC7, PC, YPEL2, HAPLN2, CYP39A1, IPPK, SYTL5, TPRN, EPCAM, DNAAF9, ADAMTSL4, NEDD1, SERPINB1, LPAR3, COBLL1, GANC, RDH12, SELENOT, ABCG1, RELL1, RAP1A, DHRS7, ELOVL1, SH3GL1, TNNI1, MEGF10, PTP4A1, LDLRAD3, ATP10B, PMM2, CSNK2B, ACACA, SLC26A2, ARSG, FASN, ABHD5, RNF13, NPC1, MGME1, H2BC14, MITF, PKMYT1, CTSV, CCDC191, BIN1, C8orf48, EHD1, FAM222A, SPTSSA, CCDC13, ENPP4, ANKRD13A, EYA2, PLXDC2, RHOG, TMEM141, GPSM2, FAM117A, RAB37, EEIG1, TMEM81, MYRF, TMEM62, SELENOF, ATXN1L, KIF19, CTRB2, CC2D1B, NOD1, GCLM, ERICH6, MAN1A1, PIGZ, PPDPF, CYB5D2, FBXO36, EHHADH, RFT1, ATP6V0E1, SPECC1, ACAD11, PDK3, MYO1D, VMP1, CLDN19, IL12RB1, FKBP15, OTUD7B, DCPS, TMEM38B, KBTBD3, MRPL58, NDOR1, LIMCH1, RND2, GPR17, ZFYVE21, PIK3IP1, PRSS53, OSER1, FSCN1, GALNT7, MAP1A, THAP2, COLEC11, MAP3K11, NUDT16, DNM2, HBP1, SRD5A1, CCDC134, MATN1, MOBP, NFIC, VPS37C, NIPAL4, GNG8, ASAH2, LY6G6D, CRYAB, DEPDC1B, PAK4, DUSP19, B3GALT4, GCFC2, REST, CACNA2D4, CHPT1, CEP72, RDX, FANCC, RLIG1, BICD2, NKAIN1, PLEKHF1, NPEPL1, CSRP1, INTS4, HOXA7, ELAVL3, CREB5, MOB3B, EVI2A, DNAAF5, JUP, DEGS1, PPP1R21, QKI, RBKS, ITGB1, GSTO2, GGH, HERPUD2, AK3, TAF9B, SLC35A5, H4C14, USP6NL, TMED7, SMIM1, ADAMTS2, CHMP1B, BCHE, SLC5A11, TESK2, KLHL5, ENOPH1, MAVS, SHISA4, SSPN, NFASC, FHDC1, SMAD7, PDGFA, PREX1, PIEZO2, DDR1, C6orf120, SYNJ2, S1PR5, HHATL, SLPI, HS1BP3, CARD19, AIG1, CPEB2, LARP6, TAS2R40, ARFIP1, RPH3AL, SLC43A2, C10orf90, ASXL2, DAPK2, SYNGR2, UCKL1, CASKIN2, SPPL2B, HIP1R, ANKRD39, ITGB8, ARPC1B, RAVER1, RHBDL2, GNPTAB, PSKH1, CD3D, RAD23A, ENDOD1

Column: 41380_2022_1621_MOESM2_ESM.xlsx-S1-gene_sets-Oxytocin_and_Vasopressin_Expressing_Neurons
Caption: All **1**  Supplementary tables
Genes (1595): CYB5R1, CLRN2, PRMT2, LPXN, TMEM107, STPG1, CACNA1F, ZPBP, PDYN, RIT1, TCEAL9, STK31, FAHD2B, E2F6, COXFA4L3, CNTNAP2, CCDC17, DHDH, COPB2, NUDT6, NGB, SYNRG, IQCB1, CCDC137, RMP64, P3H4, PALM3, ZNF567, CALB1, PNPLA6, AGO2, EDEM3, PYURF, WRN, GADD45GIP1, FBP1, EFHC1, TBC1D22A, CFAP210, C5orf52, MLEC, SSC5D, PRELID3B, MAPKAPK3, SND1, HEXIM2, NME5, HAP1, SEC14L4, SGSM1, MRAP2, ANKRD2, CCDC82, ARSA, LRRD1, MRPL33, BBS7, TMEM179, CDC6, OTP, ATOSA, ASCL2, KLHL38, PPP1R42, C8orf34, PTPRR, TRAF1, CLYBL, TFCP2L1, FCMR, EML2, SLC26A11, MORN3, BMAL2, XKR8, TMX1, IFT74, CPEB1, SESN3, TMEM89, NRN1L, SLC25A14, PDIA3, LAX1, SYT10, HAX1, RWDD2A, H4C14, HABP2, RXRA, MYL7, FUCA1, CCDC157, KCNMB4, DNAAF11, FUNDC1, EPS8L1, IQUB, GFRAL, FKBP14, ATP6V1F, PTGER2, GPX5, COASY, DDOST, GALNT16, MROH8, VKORC1, SMAD5, GNAT2, C9orf78, SPINT2, LRRC27, AGT, GEMIN2, C1orf146, SPATA33, NGRN, CWC27, RSPH9, KY, PLCD3, ADH7, NEU2, TMOD1, TMEM59, NTAQ1, UNC5C, PLXNC1, TFB1M, GNG4, CSTPP1, FDXR, NOXRED1, MTMR6, PCBD1, NODAL, TVP23B, MBLAC2, PGF, DCDC2, GSC, RRAD, SCUBE2, LRRC61, KLKB1, PPOX, MRPS31, CD8A, TRDMT1, KLC3, FGF10, ROM1, METTL21A, PM20D2, G6PC3, MATCAP2, NEK6, MDFIC, LRRC18, FSTL5, CREB3L1, PRPS1, TCTN2, RGN, ANKRD42, REC8, CFAP70, F7, FKBP11, CCR10, APLF, MAML3, LHFPL5, MRPL55, STBD1, CLEC18B, CPLANE2, HSPB6, AMT, NPAS4, MRPL51, SCN7A, SMPDL3B, BARX2, SUSD2, DNAJC22, WNT9B, COQ3, MGAT1, FIGN, GNS, CARF, RPL36AL, TMED3, NUDT8, SEC24D, DAD1, CERCAM, CDK15, ADGB, ATP4A, AKR1B10, OGDHL, PLD5, SNAPC1, ARHGAP24, CGREF1, PSMA5, LGALS3BP, PCDHA12, PDPR, SARAF, CPB2, NDN, MREG, C6orf89, HSD3B7, VDR, GPR68, CLPP, OSGEPL1, ADCYAP1R1, C1QL4, ISCU, MROH7, TEKT1, CD302, RLN1, PLP2, IRGM, DZIP3, TRPM4, DAPP1, TMEM53, COX17, YIPF4, COMMD9, STT3A, CFAP276, SHFL, SPCS1, PSMC5, TMEM63C, DPCD, SLC37A1, GAL, FAM149A, ZNF667, DSC2, SLC25A26, PGM1, MDN1, VAT1L, ATG4B, KCNH1, SLIRP, CD151, TSR2, REXO2, MOK, SUMF2, PLA2R1, DCT, USP11, ERAP1, STXBP6, MYG1, RIIAD1, ZNF7, KLHDC8B, SLC35G2, ADGRF3, ANKRD55, MARCHF8, EFHC2, OPN1LW, BCAM, RHOC, IPO4, NUP210L, TSSC4, GNPNAT1, CDH7, CCDC149, ASAP3, GMNC, KRT7, GPRASP1, CNBD2, KRT28, SNX31, MRGPRD, MCCC2, ARAF, BLOC1S5, GAST, WIPI2, NOPCHAP1, POFUT2, CEP112, LRRC75B, KCNIP4, COL23A1, LRGUK, DUSP26, LRRC55, TAF7, BBS5, TRAPPC9, OR11H6, CCDC167, C1QL2, MTG1, MYOM2, GABRG1, NECAP1, TRMU, EARS2, IFI35, FRS3, BRS3, DPYD, PHF1, GEMIN4, AVL9, EMC10, GABRR2, PRKD1, ERP27, GCLM, YIPF2, CD5, CLN5, FLYWCH1, CYP4X1, PRSS35, TMEM176A, NLRC4, AHCY, MID2, CFAP96, AURKAIP1, BMPER, SNAPIN, WFIKKN1, KRTCAP2, SDF4, LRRC2, ERP44, UXS1, CACNG7, ANKEF1, FUCA2, SPA17, YY2, SERPINE3, ETV3, SUSD5, JADE1, SDHAF3, SDF2L1, NTS, CTHRC1, HYPK, DNAH5, GPR150, LNX1, RSPO1, CFAP68, EIF4A2, UBXN11, ASPDH, DAP, BTBD8, PRTN3, DNAAF19, STAC2, H4C6, GLDN, DYNC2LI1, YARS2, SLC35D1, ABCF3, IGSF10, ECT2L, LMAN1, HRH1, SPRY3, SEC14L3, GALK2, TPO, CFAP161, GNB4, NRSN1, SLC9A7, ZNF398, DCAF12L2, PRKDC, GET1, CELF3, NAA11, CNGA3, DCTN5, PIP5K1B, EIF2AK3, FAM209B, ENKUR, SUCLG1, STAT5A, TP53I11, CNNM2, VSTM2A, ATP6V1E2, JMJD4, ERLEC1, TMEM9, TMEM45B, DNAAF4, MAP3K19, NPEPL1, NNMT, KIAA0319, ZBTB48, SLC41A3, RGS11, NHERF4, TMEM132E, GCKR, ALG1, TRPA1, PSEN2, SCFD1, MIMS1, ARHGEF33, SIAE, HSF5, MYCBPAP, GLP1R, GINM1, SSR2, STARD10, ST8SIA6, CASP1, KCTD11, GGH, ADAT1, MRPS28, KAT8, OR9G1, LAT2, CLCA1, PSME2, LY6H, GALNT14, HOGA1, TEX38, TMEM50A, ZNF324, ZNF804A, NFKBIL1, NAT10, SSTR2, PAFAH2, TXNDC17, CHST2, ARHGAP36, ALG2, CPXM2, GAA, AIP, TTC39A, TMEM236, TMED1, DHRSX, EME2, MISP, EIF1AX, SCPEP1, ATG16L2, ANTXR2, MTA3, FOSL1, APMAP, SLC35B1, NTF4, NPFFR1, BHLHA15, TMEM176B, TRMT112, PLPP5, OR4E2, FKBP2, ADAM23, MORC4, TNS1, NUDT7, OLFM3, BSDC1, EAF1, GLT8D1, TAF1A, IDUA, ESR2, PDIA5, ERGIC3, DTHD1, ECHDC3, KLHL25, FICD, PNMA8A, ANTKMT, CYP24A1, MANBA, CNTN6, SLC4A8, CFAP77, C22orf23, CANX, RASA4, PGRMC2, SSR4, LRRC56, PCDHA1, SPDYA, DMKN, PHTF1, UAP1L1, RABGGTB, FSIP1, DYNLT5, MFSD11, IZUMO4, ABCA7, LY75, PLPP2, ZNF791, TXNDC15, FXYD6, GOLGB1, LRRC24, ACOXL, NPW, PCBD2, OSTM1, ARSJ, FAM120C, CFAP119, AKR1C3, HDDC2, DRC8, BST1, PIM2, TM9SF2, PTRH1, AVP, QPCT, COG3, SEC23B, GRHL2, TRAPPC2, LIN37, CFLAR, SLC25A40, NOP10, MCCC1, GALNT18, PTBP3, LRRC8C, PARVA, RHBDD1, N4BP2L1, ODAD1, PML, P2RX2, SAMD4A, CRELD1, LUZP2, PEG3, VIPR2, ALMS1, PKMYT1, PIGO, PRLR, MBNL3, PRRC1, TEP1, GINS3, CABP4, SLC5A5, SMYD4, POLL, ECE2, CHPF2, XPO4, CDKL2, TMTC1, QPRT, ZBTB7C, PLEKHB2, MSS51, OVCA2, NEIL1, ICAM2, MRPS26, CBR4, DBT, ZNF23, OSGEP, F12, COPE, FPR2, SFN, CTPS2, ERO1B, MYO7A, CTSV, RPAP2, PI15, MAGIX, EPCIP, IBA57, WHAMM, KIF3A, PRMT1, RPN2, NRSN2, KCNIP1, METRNL, GRPR, SRXN1, GSKIP, PYCR3, CRADD, GOSR2, EIF4E3, SLC46A1, WDR54, TMEM263, LRRC46, SLC75A1, KHK, MEOX2, VWA8, POGLUT1, PRDX1, TNFRSF13B, ASB1, LGALS8, ZSWIM7, TNFRSF9, KRT18, GZMM, CCPG1, AGTR1, SLC8A3, C4orf33, SSR1, TRPC5, PTPN22, RASGRF2, AMELY, CFTR, CFAP126, RESP18, SUPT3H, DECR2, CREM, SYNE4, HSPD1, RMI1, KCNF1, BET1, LSAMP, STAT3, RPL10, NUPR2, PEF1, FAM162A, HAUS2, GPR50, LCA5L, CORO6, BID, MPV17, CDH9, PIERCE1, EQTN, SLC9A8, PTGR3, GPN1, ANXA6, CALY, ADCY8, SNX17, TUBD1, CLEC3A, DERL1, UBAP1L, HPS6, SERHL2, ZNF287, CNOT11, SUSD1, SH2D2A, SASH3, OTOG, GRID2, ARID5A, TSPO, BCO1, ACSL5, TRMT2B, ANGPTL6, SIL1, FEZF1, HSP90B1, C6orf118, RXRG, GPR85, PDE1C, CCDC28A, RRAGA, STK32A, IMPACT, SLC7A1, TYRP1, SRP9, NLRC3, SPATA6, IKBIP, PCDH12, PABPC5, PELI3, ZNF773, COG7, ATG9B, GNAS, RUFY4, HID1, MORF4L2, TRIM25, STK26, INHA, PKD2L2, UMPS, ZNF804B, RSPO4, ANXA5, TTC22, TRIM45, ZDHHC15, GPR119, ANKRD66, DQX1, SCX, GLB1, TMCC3, DHRS11, CCDC93, SNX10, SUCNR1, INAFM1, FANK1, LDAF1, FAM199X, TRMT1L, ZWINT, PHYKPL, CIMAP3, GPX3, C19orf81, GON7, MCFD2, HSPB8, GHR, GABRG2, FAM53A, DDX3Y, RAB36, TPRG1L, CNTN4, FBXO3, SLC1A7, CDA, SAMD7, COPA, MCUB, MEI4, PNMA5, CCDC159, ABCC1, SPAG8, ZNF438, MOB1A, PCK2, CPZ, EXTL2, IGSF1, ALKBH6, METTL5, HOXB1, DRC10, ACHE, MAP3K15, SCNM1, PSMD13, PCDH17, OSCP1, DDRGK1, PLIN2, PRR29, H2AC15, TCEA2, STARD3NL, KCNJ5, STIP1, SLC22A4, CHIC1, CYP11B2, CPA4, PABIR2, LTB, RPL3, GRHL3, TCEAL1, TMEM47, MGMT, CNPY2, SDCBP2, APOA2, ZNF416, SPAG4, TPCN2, RIT2, NOL3, NAAA, C15orf61, CYTIP, TMEM130, USO1, IGHMBP2, TLE6, MRE11, ODAD3, ADGRA1, SCN11A, DLG2, TAPBPL, SULT1B1, ZNF541, GOLGA4, SLC67A1, PLD3, USP27X, FTCD, GABRB1, FLT4, FSBP, LY96, RPS6KC1, PCSK1N, FGGY, DTX2, MTTP, TNK1, LDHD, FAM3A, CHPF, GSAP, MYO1A, DPAGT1, DENND11, ADPGK, ORMDL1, NDUFAF7, CACNA2D1, ESR1, EEF1G, GGACT, GEM, NRK, PRDX4, WDR35, AIG1, SIM1, NOG, THEM6, IFT22, USE1, MEIOC, PRUNE2, ZRANB3, ZNF483, POPDC2, TMEM255A, IAH1, OPRM1, FOSL2, GPANK1, CALR3, CAPRIN2, TEX26, ANGPT1, CLUH, BTC, COL10A1, TNFRSF1B, RGS9BP, MYBPH, CD200, KCNA5, TAFA1, ZNF280B, NANOS2, BCL3, RAB3D, FHIT, GPC5, MRGPRE, PLEKHG1, SPCS2, MRPS34, GNPTG, AGBL2, ABHD14B, FNDC9, MGST2, LRRC39, MOGAT1, CFAP90, TYW1, RHO, COL24A1, MCPH1, CLEC11A, PNMA1, CEP126, RNH1, ZFYVE16, NUCB1, PIRT, ITGB1, ETFB, ANKRD39, GGCX, UPP2, TMEM138, HOMEZ, DNAI3, GNAT1, IFT172, GSTO2, OSTC, FUT4, VSIG8, FUT7, ZC2HC1C, MCEE, TMEM185B, MYNN, SLC41A2, ICA1, SLC13A1, GPR101, RADX, XRCC5, NXF3, ROGDI, ID4, CDH15, CNTNAP5, SLC33A1, RINL, ICAM4, H4C8, KIF9, RAD21L1, GARIN2, TAP2, HYOU1, CHI3L1, MON1B, CFAP74, FRMPD1, SLC17A6, NYNRIN, GBA1, FGF22, FNDC3A, MORN2, NDUFAF3, IFNLR1, ELAPOR1, APEX2, TMED8, NPHS1, SACK1G, FAM114A1, EPDR1, DRC4, GNPDA1, MBOAT7, FABP6, HSPA8, SLC25A39, TBCA, SLC9B2, CCDC166, TM2D3, RAB3GAP1, ASIC2, ERP29, FARSB, SERPINF1, VMA12, ARFGEF3, BICDL1, OR6X1, MVB12A, SCLY, ENPP5, PROK2, NUDT17, TMEM205, ARHGEF16, COX7A1, DAPL1, BCKDHA, CFAP45, CTSD, CIBAR2, CTXN2, TCTA, COX7A2L, TENM1, RAB9B, WDFY2, ALG11, NUDCD1, DNAH1, PAM, CHP1, SLC38A4, DYSF, TSSK4, STAT5B, KLHL30, HEBP2, RASD1, RHBDD2, PPP1R17, ARMCX4, IMMP2L, OPRK1, RINT1, GRB10, LRPAP1, ANG, CREB3L2, DERL3, KHNYN, ECHDC1, SDF2, HM13, BMP4, RASSF6, AK8, KLHL32, KIF17, ZNF383, MROH1, AREG, SDCBP, TMPPE, OPN3, FGF7, FASTKD2, SSH1, TKFC, MAGEE2, ARRDC1, YPEL4, SWI5, CYB561, LAMTOR2, PTPRN, RANBP17, DPM3, XBP1, PWWP3B, CHCHD4, C1RL, PNMA2, DNAJC3, HRH2, UFD1, AP1S2, HDC, OOEP, MRPL48, SMIM1, LDB2, RRH, TAFA5, SLIT2, MOGS, PARP4, LURAP1, SCN9A, SNX21, DNAJC12, ITGB3BP, SUPV3L1, TLR4, OXT, COL6A5, ABCB1, TMEM237, GRM8, TIGD4, FREY1, ANKRD24, CYB5R2, KASH5, BEST2, TOM1, TMEM214, SLC39A6, ZBTB46, BBOX1, TYW2, GABRQ, EPS8L2, RUSF1, BEST1, EFHB, SLC6A15, SEC11C, RPN1, NUDT12, CABYR, RSPH4A, RXFP3, CDH13, TMEM161A, NFU1, C15orf40, TMEM220, C17orf100, TMED4, SDR42E1, NAGK, MYRIP, HPRT1, FOXC2, CST6, DNAI2, ASCL4, SCRN2, PSMD14, CFAP69, TRIB3, MRPS18C, STX19, FAM185A, ANXA7, AIFM2, SCGN, POGLUT3, SERPINB9, ANO7, STK24, DPH1, RBM11, XYLT2, DNAH8, VWA5A, CCNE2, ANKK1, SAXO4, UFSP2, FASTKD3, SUGCT, SRP72, ACBD7, OPRD1, MAN2B2, TFE3, FLT3LG, MFSD6, ASPRV1, FOXP4, STX3, CAAP1, VAMP4, AKR1E2, STEAP1, STX18, GABARAPL2, ATP8A2, KCTD9, CACNA1S, MCF2, POU3F2, TMEM135, QPCTL, SIMC1, C8orf88, KCNK12, FBXO16, COPG2, ARHGAP27, KRT27, PTH2R, TRPM1, CADM1, KLF8, SHROOM1, ECI2, LRRN4CL, PCSK1, CCDC91, LPIN1, NMS, ACCS, IFNE, NUCB2, LOC728392, PARM1, ARFIP1, G6PD, AHI1, NAP1L5, KDELR2, PIGK, CD70, CRYGA, SLC12A7, PLPP4, OTOGL, TPD52L1, EHHADH, PHOSPHO2, PPM1J, NDUFA1, PPP1R13L, SUMF1, PIGB, SPINT1, TRIM15, GDPD3, GNPDA2, DYNC2H1, IFTAP, PHKA1, CCER2, TULP2, TMEM14C, CAPNS1, DNTTIP1, DNMT3L, PPM1F, CREBL2, NR0B1, THNSL2, PROCR, CREBRF, CCSER1, MANF, PAPLN, CFAP418, RASSF7, KRT73, AMY2A, ACR, CD37, TTC33, ADISSP, PLBD2, PDE8B, ECM1, ECE1, SMIM18, ODAD4, DCP1B, DHX37, CCDC51, UQCC1, GABARAPL1, KHDRBS2, BCL7B, ZCCHC12, MORN1, MSRB2, ACADVL, KIF19, INSYN2B, ZDBF2, SEC61B, AGA, GHDC, SLC16A14, DUS2, AVPR1A, ZNF275, PODNL1, GRM3, HLA-G, DNAJB9, LRRC20, BLZF1, ZNF551, PHYH, DISP2, PRR15, NRIP2, SEMA3A, APEH, GSTM4, PCED1B, ATP2B4, HOATZ, CSRP3, GPC3, DPP6, HSPA13, CRTAP, B3GALT4, MMP19, TMEM196, RNF25, ME1, SC5D, CFAP91, ZNF622, PPA1, S100A10, RBKS, LACTB2, RNF128, OGFOD2, IMPG2, UROS, NEK4, JMJD7, GUCA1A, PTGER1, PITPNM1, USP51, PLAAT1, GLE1, TMEM17, SPDEF, PNPT1, ALX1, CCDC148, ORC2, TIMP2, KHDC3L, MYO7B, SLC39A7, CPTP, GRK4, DISC1, RCN2, TGM6, ADAMTSL3, ABCC10, YIPF6, FAF2, ATF5, CHIA, BAIAP3, TMX4, XRCC2, HSPA5, LYRM9, RSPH1, ACE, POLM, CDHR1, KIAA0319L, NAGA, PRPH, ARFGAP3, STX1B, CELA1, BAG2, FUNDC2, HEATR9, TRH, PPM1M, EAF2, COL7A1, PFKFB4, LRRC43, ETFRF1, TMEM59L, SLC12A1, FASTKD1, MRPL17, COMTD1, CHST12, BPNT1, SYCP3, SCUBE3, PGM3, FBXO17, VAPB, ELAC1, MINAR2, RNF32, PLA2G12A, GOLPH3L, SPATS1, CDR2, SLC1A4, WDR64, ZNF879, P4HB, MAMDC4, TRPV2, AMPD1, MDH1B, CRYBB3, PTGER4, PDIA4, YJU2B, WIPI1, DGKA, RAI2, PCSK4, CLDN19, HERPUD1, ZDHHC22, MTFR1, PLET1, CD59, MYL6B, ZFP92, CBX7, CHID1, METTL1, ASS1, ENTREP3, LGR6, CCKAR, TIMM17A, INSM2, FLAD1, TPPP3, NPR2, NR1H3, PKIB, CCL25, CAB39L, SHISA5, OPTN, DTX3L, TAPBP, GABRA2, NRL, SEPSECS, ZNF226, FSTL4, PRKAA1, KLHL14, RYR1, SBK3, TRAM1, AS3MT, THSD7B, PCTP, MAGEL2, CRBN, GMPPA, CNTNAP3, COPG1, AIDA, MICB, RTN4IP1, CWF19L1, GAS2L1, CD274, SKIC3, CHDH, PDIA6, KCND3, SURF4, SLC44A3, TTC39C, RPL4, CTNNA3, SI, LYSMD1, CCDC38, SPAM1, XYLB, POMGNT2, OXNAD1, NMRK1, DDIT3, C2CD2, SMIM3, ERICH3, TRAPPC4, KATNAL2, DDX4, CRIP3, CAMK2D, FBXO36, RAB21, TPH1, KLHL15, GSDMA, MICU1, NLE1, KIZ, ABCB4, TCAIM, SLC10A3, MYH15, SQSTM1, RNF183, ASAH1, SLC16A11, KRT1, TAF9B, PREPL, CPQ, RPS6KA2, CD2BP2, C7orf25, CHML, SDSL, GMPPB, PTRH2, ARHGEF40, UPK3A, SDHA, CFAP410, ACOT12, ALDH9A1, DSTYK, CLCN5, EFCAB12, MAP3K6, AR, ZNF566, SVIP, ZFP42, TMEM178A, CMBL, CFAP184, CCT7, SURF1, HUNK, TMEM106A, RERG, CXCL6, TMIE, B3GALT1, SYT9, MMACHC, BLK, SENP8, ARMC9, LPIN3, AKAP12, CCDC160, EMB, KCNRG, MMEL1, HADHB, PPCS, ATRAID, CD109, IL18BP, ZNF688, KBTBD12, FAM174B, ROPN1L, EIF2AK2, ARL6, PEX11B, FOXR2, SPMAP1, SLC36A3, CCDC87, BSCL2, CYP4F11, RAD9B, SYNDIG1, PNCK
